Paper: PMC4038100
Source: Rummagene, which extracts columns of genes from supplementary tables. Genes are given as human symbols even where the study used another organism, and not in the table's order.

Column: v1.xml-Table_1-GeneSymbol
Genes (26): SYK, MTSS1, PDGFB, PLAUR, TEK, ANGPT1, ERBB2, VEGFA, E2F1, JUN, IGF1, CHEK2, COL18A1, MYC, PNN, ITGB3, ITGA4, AKT1, IFNB1, MMP2, ANGPT2, MTA2, SNCG, FGFR2, FOS, ITGB5
